Paper: PMC9590115
Source: Rummagene, which extracts columns of genes from supplementary tables. Genes are given as human symbols even where the study used another organism, and not in the table's order.

Column: 2518340.f3.docx-0-gene
Caption: Supplement 3: Table 3: Twenty-seven differential genes were identified in the low-risk and high-risk groups  Click here for additional data file
Genes (24): ADH1C, BCL2A1, CD69, CHP2, CLC, CLEC4A, CPE, CXCL10, CXCL11, DACH1, HCAR3, HMCN1, HSPA2, HSPA4L, LRRN1, MMP1, PLA2G4A, PLAAT4, RETNLB, S100A8, SLC35D3, SOD2, TNFSF9, ZIC2
